Gene lists read by software from the paper's tables and supplementary files (Rummagene). Names were converted to human gene symbols, whatever the organism studied; row order is not kept.

Genes (17): LEP, MMP9, STAT3, INS, CAV1, EGFR, APP, TLR4, NGF, PTGS2, AKT1, CASP3, MTOR, PPARG, MAPK1, ERBB2, ESR1
Column: ijms-24-15457.nxml--Name
Caption: twice the average number of neighbors, were identified as key nodes in the network. (**Table 1**)  Key nodes information in the PPI networkINSAKT1CASP3EGFRSTAT3APPMTORMMP9ESR1PPARGMAPK1NGFTLR4PTGS2ERBB2LEPCAV1

Paper: PMC10607254
